Paper: PMC6924061
Gene lists read by software from the paper's tables and supplementary files (Rummagene). Names were converted to human gene symbols, whatever the organism studied; row order is not kept.

Column: 12935_2019_Article_1075.nxml--Gene_symbol
Caption: were extracted from the GEO database (GSE79973) for bioinformatic analysis. As shown in Table **1**  The detail information of glycolysis-related genes expression based on GSE79973ENO1PKMPGK1LDHAPFKPGAPDHPGAM2PFKMENO2GCKPGAM1ALDOAPFKLSLC2A1PGK2HK2LDHBPGAM5GLUT4FBP1FBP2ALDOB
Genes (22): GAPDH, PGK2, HK2, PFKL, GCK, ENO2, LDHB, ALDOB, FBP2, PGK1, PGAM2, PFKM, ENO1, SLC2A4, ALDOA, LDHA, PFKP, PGAM1, SLC2A1, FBP1, PKM, PGAM5
